Paper: PMC3666859
Source: Rummagene, which extracts columns of genes from supplementary tables. Genes are given as human symbols even where the study used another organism, and not in the table's order.

Column: v1.xml-Table_III-Gene
Genes (5): ZNF618, WFDC5, ITGAX, KLK3, CLEC16A

Column: v1.xml-Table_III-Left_Gene
Genes (7): MYB, KCNS1, KLK15, BARX2, ITGAM, FMN2, CRNN

Column: v1.xml-Table_III-Right_Gene
Genes (9): GREM2, WFDC12, NFE2L3, DIAPH3, AMBP, ITGAD, AHI1, LCE5A, KLK2
